Paper: PMC5086585
Source: Rummagene, which extracts columns of genes from supplementary tables. Genes are given as human symbols even where the study used another organism, and not in the table's order.

Column: NIHMS693376-supplement-Table_S2.xls-Badea_expressed_in_PDA-Unnamed_1
Caption: genes compared to normal pancreatic tissue (Fig. 1C, Extended Data Figure 1B; Table S1, **S2**)
Genes (120): AGA, ANPEP, ARL8B, ARSA, ARSB, ARSG, ASAH1, ATG10, ATG12, ATG13, ATG14, ATG16L1, ATG16L2, ATG3, ATG4A, ATG4B, ATG4D, ATG5, ATG7, ATP13A2, ATP6V0A1, ATP6V0A2, ATP6V0A4, ATP6V0B, ATP6V0C, ATP6V0D1, ATP6V1A, ATP6V1B2, ATP6V1C1, ATP6V1C2, ATP6V1D, ATP6V1E1, ATP6V1E2, ATP6V1F, ATP6V1G1, ATP6V1H, BECN1, CD63, CLCN5, CLCN6, CLCN7, CLN3, CREG1, CTNS, CTSB, CTSC, CTSD, CTSF, CTSH, CTSK, CTSO, CTSS, CTSV, CTSZ, DNASE2, DPP4, DPP7, FUCA1, GAA, GABARAP, GABARAPL1, GABARAPL2, GALC, GLB1L, GM2A, GNS, HEXA, HEXB, HGSNAT, HPS1, HPS3, HPS4, HPS5, IDS, LAMP1, LAMP2, LAPTM4B, LIPA, MAN2B1, MANBA, MAP1LC3A, MAP1LC3B, MCOLN1, NAGA, NAGLU, NEU1, NPC1, NPC2, PIK3C3, PIP4P2, PPT1, PSAP, RGS19, SCARB2, SGSH, SLC11A2, SLC12A4, SLC15A3, SLC17A5, SLC26A11, SLC29A3, SLC2A8, SLC36A1, SLC44A2, SMPD1, SQSTM1, TMEM175, TMEM63A, TPP1, ULK1, ULK2, UVRAG, VAMP1, VPS11, VPS18, VPS26A, VPS33A, VPS35, VPS8, WIPI1

Column: NIHMS693376-supplement-Table_S1.xls-Sheet1-Table_S1_Autophagy-lysosome_gene_set
Caption: of autophagy-lysosome genes compared to normal pancreatic tissue (Fig. 1C, Extended Data Figure 1B; **Table S1**)
Genes (134): AGA, ANPEP, ARL8B, ARSA, ARSB, ASAH1, ATG10, ATG12, ATG13, ATG14, ATG16L1, ATG16L2, ATG2A, ATG2B, ATG3, ATG4A, ATG4B, ATG4C, ATG4D, ATG5, ATG7, ATG9A, ATG9B, ATP13A2, ATP6V0A1, ATP6V0A2, ATP6V0A4, ATP6V0B, ATP6V0C, ATP6V0D1, ATP6V0D2, ATP6V0E1, ATP6V0E2, ATP6V1A, ATP6V1B1, ATP6V1B2, ATP6V1C1, ATP6V1C2, ATP6V1D, ATP6V1E1, ATP6V1E2, ATP6V1F, ATP6V1G1, ATP6V1G2, ATP6V1G3, ATP6V1H, BECN1, CD63, CLCN5, CLCN6, CLCN7, CLN3, CREG1, CTNS, CTSA, CTSB, CTSC, CTSD, CTSE, CTSF, CTSG, CTSH, CTSK, CTSL, CTSO, CTSS, CTSV, CTSW, CTSZ, DNASE2, DPP4, DPP7, FUCA1, GAA, GABARAP, GABARAPL1, GABARAPL2, GALC, GBA1, GLB1L, GM2A, GNS, HEXA, HEXB, HGSNAT, HPS1, HPS4, IDS, LAMP1, LAMP2, LAMTOR1, LAMTOR2, LAPTM4B, LIPA, MANBA, MAP1LC3A, MAP1LC3B, MAP1LC3B2, MCOLN1, NAGA, NAGLU, NEU1, NPC1, NPC2, PIK3C3, PIK3CG, PIP4P2, PPT1, PSAP, SCARB2, SGSH, SLC11A2, SLC12A4, SLC17A5, SLC26A11, SLC29A3, SLC2A8, SLC36A1, SLC44A2, SMPD1, SNCA, SQSTM1, TMEM175, TMEM63A, TPP1, ULK1, ULK2, UVRAG, VAMP1, VPS11, VPS18, VPS33A, VPS8, WIPI1
